Paper: PMC10043232
Gene lists read by software from the paper's tables and supplementary files (Rummagene). Names were converted to human gene symbols, whatever the organism studied; row order is not kept.

Column: DataSheet_1.docx-4-Symbol; DataSheet_1.docx-4-Gene
Caption: disease and family history of gastrointestinal cancer were surveyed through a standardized questionnaire ( **Supplementary Table S1**)  Click here for additional data file
Genes (11): ABCF2, AFF3, B4GALT1, FUT6, GSDMB, IKZF1, MGAT3, RUNX1, RUNX3, SMARCB1, TAB1
